Paper: PMC7701563
Source: Rummagene, which extracts columns of genes from supplementary tables. Genes are given as human symbols even where the study used another organism, and not in the table's order.

Column: JCMM-24-13481.nxml--Gene
Caption: Using univariate Cox analysis, we demonstrated that increased expression of ITGB**1**  Univariate Cox analysis of ITGB superfamily members for PC prognosisHRITGB1ITGB2ITGB3ITGB4ITGB5ITGB6ITGB7ITGB8
Genes (9): HR, ITGB1, ITGB2, ITGB3, ITGB4, ITGB5, ITGB6, ITGB7, ITGB8
